Paper: PMC7136601
Gene lists read by software from the paper's tables and supplementary files (Rummagene). Names were converted to human gene symbols, whatever the organism studied; row order is not kept.

Column: main.nxml--Gene; main.nxml--Unnamed_1
Caption: PKP2, 9 in KCNH2 and RyR2, 8 in DSG2, 6 in KCNQ1, 4 in MYBPC**3**  Classification of rare variants in each geneGenesDESDSC2DSG2DSPJUPKCNE1KCNE2KCNE3KCNH2KCNQ1LMNAMYBPC3MYH7PKP2RYR2SCN5ATGFB317
Genes (17): PKP2, LMNA, DSG2, KCNE2, TGFB3, JUP, KCNE3, SCN5A, DSP, MYBPC3, DES, KCNQ1, KCNE1, DSC2, KCNH2, MYH7, RYR2
